Paper: PMC11765536
Gene lists read by software from the paper's tables and supplementary files (Rummagene). Names were converted to human gene symbols, whatever the organism studied; row order is not kept.

Column: ijms-26-00746.nxml-Table_3-Cardioembolic_vs_Lacunar_Stroke_n_6
Genes (5): ITIH4 AMBP APOA4 LBP PF4

Column: ijms-26-00746.nxml-Table_3-CBS_vs_Control
Genes (10): CFI ITIH2 APOH C1R SERPINC1 APOA1 APOC3 C1S ORM2 HPX

Column: ijms-26-00746.nxml-Table_3-Unnamed_4
Genes (20): F13B GSN GPX3 F2 SERPINF2 KNG1 C9 FBLN1 KLKB1 APOC1 FCN3 CLU SERPINH1 SAA1 SERPINA1 APOM IGK AHSG SERPIND1 AFM
